Paper: PMC10669963
Gene lists read by software from the paper's tables and supplementary files (Rummagene). Names were converted to human gene symbols, whatever the organism studied; row order is not kept.

Column: cimb-45-00545.nxml--TF
Caption: and several also possessed clustered binding sites for the WNT/β-catenin pathway transcription factor TCF4 (**Table 1**)  Number of transcription factor binding sites of key transcription factors in colorectal cancer and of core epithelial-to-mesenchymal transition factors in promoters of claudins and occludinFOS-JUNSMAD2/3/4MYCTCF4TCF7L2SOX9ZEB1SNAI2TWIST1FOXC2CDX2TP53
Genes (10): SNAI2, MYC, CDX2, TCF4, FOXC2, SOX9, TP53, TCF7L2, ZEB1, TWIST1
